Source: Rummagene, which extracts columns of genes from supplementary tables. Genes are given as human symbols even where the study used another organism, and not in the table's order.

Genes (8): DCAF16, RNF4, FEM1B, RNF114, DCAF1, KEAP1, DCAF11, DCAF15
Column: biomolecules-15-01316.nxml-Table_1-E3_Ligase

Paper: PMC12467217
